Paper: PMC5410086
Source: Rummagene, which extracts columns of genes from supplementary tables. Genes are given as human symbols even where the study used another organism, and not in the table's order.

Column: 12944_2017_Article_473.nxml--Proteins
Caption: extensively characterized in terms of size, lipid content, and protein composition. The perilipin proteins PLINs**1**  Basic characteristics of PLIN proteinsPLIN1PLIN2PLIN3PLIN4PLIN5
Genes (5): PLIN1 PLIN2 PLIN3 PLIN4 PLIN5
